Gene lists read by software from the paper's tables and supplementary files (Rummagene). Names were converted to human gene symbols, whatever the organism studied; row order is not kept.

Genes (131): CDK5, FER, PRKAA1, CHEK1, MAP2K7, EIF2AK3, AURKB, CDK10, CLK2, CDK9, MASTL, PIK3CG, PKN1, MAP3K5, EIF2AK4, PLK1, LATS2, SNRK, GSK3A, SMG1, CLK3, NEK7, IRAK1, CSK, NEK1, MAP2K1, MLKL, MAP2K2, CDK16, MAST3, SGK3, PI4K2B, MAP3K2, CHEK2, CSNK1A1, CDK2, DGKH, TNK2, CDK7, PAN3, MARK3, PIKFYVE, MAP3K1, MAP2K3, TEC, MARK2, MST1, FGR, NEK3, PKD2, AKT1, BTK, PTK2, GRK2, VRK2, LRRK2, LATS1, MARK4, IRAK3, MTOR, ERN1, PKN2, FYN, PIK3CD, GSK3B, STK24, EIF2AK2, GAK, MAP2K4, MAP2K6, NEK9, NEK8, PI4KB, PIP4K2C, ULK1, MAP2K5, MAPK9, SRPK1, PIK3C3, CDK4, IRAK4, PIP4K2A, OSR1, ILK, MAP3K20, ULK3, CDK12, STK11, INSR, STK26, SYK, FES, HCK, PRKDC, MAP3K21, MAP3K3, STK3, JAK1, MAPKAPK3, STK38L, PDK1, PTK2B, TAOK2, BRAF, MAP3K11, AXL, SIK3, CDK20, LYN, TBK1, TLK2, CDK14, TLK1, ATR, STK32C, SLK, GCK, MAP3K6, CDK11A, TP53RK, MAP4K5, MAP4K1, CDK17, ATM, RPS6KA2, MAP3K4, PIP4K2B, PIK3CB, RIPK3, CSNK1G2, STK10
Column: ART-73-2206-s002.xlsx-13067_PFE_B_THP-1_PF-0833-Table_S1
Caption: PF‐06650833 was identified as described previously (**1**)  Table S1  Click here for additional data file

Paper: PMC8671219
